Paper: PMC7447043
Source: Rummagene, which extracts columns of genes from supplementary tables. Genes are given as human symbols even where the study used another organism, and not in the table's order.

Column: pone.0237430.s001.docx-3-Unnamed_0; pone.0237430.s001.docx-4-Unnamed_0
Caption: glucose homeostatic genes (LYPLAL1, GCKR, HSD17B13, TRIB1, PPP1R3B, CPN1-ERLIN1-CHUK, TM6SF2, PNPLA3) (S1 Table in **S1 File**)  (DOCX)  Click here for additional data file
Genes (6): GCKR HSD17B13 LYPLAL1 PNPLA3 PPP1R3B TM6SF2

Column: pone.0237430.s001.docx-6-Unnamed_0; pone.0237430.s001.docx-8-Unnamed_0; pone.0237430.s001.docx-9-Unnamed_0; pone.0237430.s001.docx-10-Unnamed_0; pone.0237430.s001.docx-11-Unnamed_0; and 3 more
Caption: glucose homeostatic genes (LYPLAL1, GCKR, HSD17B13, TRIB1, PPP1R3B, CPN1-ERLIN1-CHUK, TM6SF2, PNPLA3) (S1 Table in **S1 File**)  (DOCX)  Click here for additional data file
Genes (8): ERLIN1 GCKR HSD17B13 LYPLAL1 PNPLA3 PPP1R3B TM6SF2 TRIB1
